Source: Rummagene, which extracts columns of genes from supplementary tables. Genes are given as human symbols even where the study used another organism, and not in the table's order.

Genes (17): KRT10 KRT17 KRT25 KRT32 KRT34 KRT35 KRT39 KRT5 KRT71 KRT72 KRT73 KRT77 KRT82 KRT85 KRTAP17-1 KRTAP3-1 KRTAP6-1
Column: biology-12-00445.nxml--Unnamed_5
Caption: KRT25, KRT10, KRT82, KRT35, KRT85, KRT5, KRT32, KRT34, KRT39, KRT77, KRTAP6-1, KRTAP3-1, and KRTAP17-1 (**Table 1**)  Expression levels of differentially expressed KRT and KAP genes between coarse and fine wool of Angora rabbitsKRT72KRT73KRT82KRT35KRT85KRT32KRT34KRT39KRT77KRTAP3-1KRTAP17-1KRT17KRT10KRT25KRTAP6-1KRT71KRT5

Paper: PMC10045444
